Paper: PMC7455834
Source: Rummagene, which extracts columns of genes from supplementary tables. Genes are given as human symbols even where the study used another organism, and not in the table's order.

Column: JO2020-9431560.nxml--ADAMTSs_gene_chip
Caption: the expression level of ADAMTS9 was associated with poor OS among women (Table 2). **Table 3**  Correlation between genes expression of ADAMTS family and OS in gastric cancer patients of different gendersADAMTS11.39 (0.94–2.06)ADAMTS21.16 (0.79–1.72)ADAMTS31.65 (0.90–3.02)0.86(0.48–1.54)ADAMTS51.01 (0.68–1.49)ADAMTS61.47 (0.99–2.18)ADAMTS71.48 (0.99–2.21)ADAMTS8ADAMTS91.43 (0.97–2.13)ADAMTS101.26 (0.85–1.86)ADAMTS121.63 (1.00–2.66)ADAMTS130.87 (0.59–1.29)ADAMTS141.00 (0.67–1.47)ADAMTS151.87 (1.25–2.79)ADAMTS16ADAMTS17ADAMTS181.36 (0.92–2.02)ADAMTS19ADAMTS201.12 (0.75–1.65)
Genes (19): ADAMTS1 ADAMTS10 ADAMTS12 ADAMTS13 ADAMTS14 ADAMTS15 ADAMTS16 ADAMTS17 ADAMTS18 ADAMTS19 ADAMTS2 ADAMTS20 ADAMTS3 ADAMTS4 ADAMTS5 ADAMTS6 ADAMTS7 ADAMTS8 ADAMTS9

Column: JO2020-9431560.nxml--ADAMTSs_RNA-seq
Genes (18): ADAMTS1 ADAMTS10 ADAMTS12 ADAMTS13 ADAMTS14 ADAMTS15 ADAMTS16 ADAMTS17 ADAMTS18 ADAMTS19 ADAMTS2 ADAMTS20 ADAMTS3 ADAMTS5 ADAMTS6 ADAMTS7 ADAMTS8 ADAMTS9
